Paper: PMC3066302
Gene lists read by software from the paper's tables and supplementary files (Rummagene). Names were converted to human gene symbols, whatever the organism studied; row order is not kept.

Column: v1.xml-Table_1-Gene
Genes (8): SLITRK1, LRRTM3, SLITRK2, LRFN5, LRRN1, LRRN3, LRRTM1, LGI1
